Gene lists read by software from the paper's tables and supplementary files (Rummagene). Names were converted to human gene symbols, whatever the organism studied; row order is not kept.

Genes (5): C3, C5, CD59, CFI, FH
Column: 18_2021_Article_3796.nxml--Complement_target
Caption: AMD, although clinical trials have investigated an increasing number of therapeutic options [26] (Table **1**)  Recent complement mediating therapeutics directed against AMD in clinical trialsC3C5FBFHFICD59Factor DProperdin

Paper: PMC8195907
